Source: Rummagene, which extracts columns of genes from supplementary tables. Genes are given as human symbols even where the study used another organism, and not in the table's order.

Genes (219): ABHD10 ACADM ACOT1 ACTB ADI1 ADK AKR1A1 AKR1B1 ALB ALDH1B1 ALDOC ANXA2 ANXA4 ANXA7 APRT ARG2 ARHGAP1 ARHGDIB ARPC2 ATP5F1B ATP6V1B2 BAG2 BCAS2 BID BLVRA BPGM BPNT1 BRCC3 CALB2 CALR CAPG CAPZB CARHSP1 CASP3 CASP6 CBX1 CCT2 CCT7 CDKN2A CHMP4B CLIC1 CLIC4 CLPP CNN3 COPS5 CORO1B CRKL CS CSDE1 CSTF1 CSTF2 DDB1 DDX3X DFFA DNAJC9 DNM1 EEF1D EEF1G EEF2 EFHD2 EIF1AX EIF2S1 EIF3H EIF3J EIF4A1 EMC2 ENO1 ENO2 ERP29 EZR FAH FAHD2A FARSB FKBP4 FSCN1 GALK1 GGPS1 GLOD4 GRB2 GRHPR GSTO1 HDHD5 HNRNPC HNRNPD HNRNPK HSP90AA1 HSP90AB1 HSPA1A HSPA2 HSPA4 HSPA5 HSPA9 HSPB1 HSPD1 HTRA2 IDH1 IDH3A IDI1 KIAA1191 KIF11 KIF7 LACTB2 LASP1 LDHB LMNA MAPRE1 MAT2B MEMO1 MOB1B MRPL1 MRPL12 MSN MVD MX1 NAGK NDUFS2 NHEJ1 NIT1 NIT2 NPM1 NQO2 NSF NT5C NUDCD1 NUDT5 OAT OCIAD1 OGT OTUB1 PABPN1 PAFAH1B3 PARN PBK PCBP2 PCMT1 PDLIM1 PEF1 PGAM1 PGLS PGP PHB1 PIR PITPNA PITPNB PKM PLIN3 PLPBP PNP POLR2E PPP1R8 PRDX2 PRDX3 PRDX4 PRDX6 PRPS2 PSAT1 PSMB3 PSMB4 PSMD10 PSMD8 PSMF1 PTPA QDPR QNG1 RAD23A RBBP7 RCN1 RFC2 RMDN1 RPA2 RUVBL1 SAR1A SERPINB1 SERPINB9 SGTA SLC25A24 SNAP29 SNX6 SRI STMN1 STRAP STXBP2 SUGT1 TALDO1 TATDN1 TBCB TF TGM2 THOC3 TPD52L2 TPM1 TPM2 TPM4 TRMT61A TSNAX TST TTC1 TTLL12 TUBG1 TWF2 TXNRD1 TYMS U2AF2 UAP1 UBA5 UBE2K UBLCP1 UBQLN1 UCHL1 UCHL3 UGDH UGP2 VCL VPS29 WDR1 YWHAQ YWHAZ ZNF397 ZNF596
Column: mmc2.xlsx-Cell_lines_comparison_untreated-Unnamed_2
Caption: Supplementary material

Genes (84): AASDHPPT ACTA2 ACTB ALB ANXA1 ANXA2 ANXA5 APOL2 ATP5F1B CALU CAPRIN1 CAVIN1 CBX1 CBX3 CCT7 CHMP2A CSNK2A1 DUT EEF1B2 EEF1D EEF1G EIF1AX EIF4A3 ENO1 FKBP4 G3BP1 GANAB HMOX2 HNRNPF HNRNPK HSP90AB1 HSPA2 HSPA4 HSPA8 HSPD1 HSPH1 KIF5B LAP3 LASP1 LMNA LMNB1 LRRC40 LYPLA1 MCM7 MSN NIT1 NSFL1C NUDCD1 PABPN1 PAK2 PCBP2 PDIA6 PKIA PKM PMPCB PNPT1 PRDX4 PRDX6 PSMA4 PSMB3 PSMD5 RACK1 SAR1A SEC23A SH3GLB2 SLC25A24 SMS SNX9 TALDO1 TCP1 TGM2 TRIP13 TSFM TUBA1B TUBB TUBB4B TUBG1 TWF1 U2AF2 UGP2 XRCC5 YBX1 YWHAG ZSWIM7
Column: mmc2.xlsx-Cell_line_A_treatment_effects-Protein
Caption: Supplementary material

Genes (105): AARS1 ACAT2 ACLY ACTB ALB ALDH7A1 ALDH9A1 ANXA1 ANXA2 APOL2 ATP5F1A ATP5F1B BLVRB CALD1 CAPZB CCT3 CDKN2A CHMP2A CLIC4 CNDP2 CORO1B CS CSTF1 CWC27 EEF1G EFHD2 EHD1 EIF2S1 EIF3B ENO1 ERO1A EZR G6PD GDI1 GDI2 GIPC1 GRHPR GSPT1 GSTP1 HMOX2 HNRNPC HNRNPH3 HNRNPK HPCAL1 HSP90AA1 HSP90AB1 HSPA2 HSPB1 IDH3A KARS1 KHSRP KPNA2 LMNA MATR3 MCM6 MCM7 MRPL44 MRPS23 MSH2 MYG1 NAPRT NDUFV1 NPM1 P4HA1 P4HB PCYT2 PDIA4 PIP4K2C PKM PMPCB PNP PPP1CA PPP1CB PPP2R1A PRDX4 PSMD2 PSMD5 PSME1 PURA RACK1 RAD23A RAD23B RANBP1 RPS4X RRM1 SCRN1 SERPINE1 SF3A3 SND1 SNX6 SRSF9 STXBP2 TGM2 TRAP1 TRIM28 TUBA1A TUBA1C TUBB TUBB4B TWF1 UGP2 USP5 YBX1 YWHAE ZPR1
Column: mmc2.xlsx-Cell_line_B_treatment_effects-Protein
Caption: Supplementary material

Genes (99): AARS1 ACTB ACTN1 ACTR3 ALB ALDOC ANXA1 ANXA2 APOL2 ARHGDIA BLVRB C8orf34 CAVIN1 CCT2 CCT7 CLIC4 CS DARS1 DCTN3 DNAJA2 DYNC1I2 EEF1G EEF2 EXOSC2 EZR FH FSCN1 G6PD GALE GANAB GINS1 GLOD4 GSPT1 HK1 HMOX2 HNRNPK HNRNPL HSPA5 HSPA8 HSPB1 KHSRP KIF11 KPNA2 LASP1 LDHB LMNA NAMPT NAPA NDUFV2 NHERF1 NUCB1 PABPN1 PAICS PAK2 PAPSS1 PEF1 PEPD PFN1 PITPNB PKM PLOD2 PLOD3 PNPT1 PPM1F PPP1R7 PRDX4 PSMA4 PSMC4 PSMC6 PSMD12 PSMD2 PTPN11 PYGB RUVBL1 SCGN SEPTIN10 SH3GLB1 SNX5 SSR4 STXBP2 TGM2 TPI1 TPM2 TRAP1 TRIP6 TUBA1A TUBB TUBB4B TUFM UBA1 UQCRC2 USP10 USP5 VCP WDR77 XRCC6 YARS1 YWHAH ZYX
Column: mmc2.xlsx-Cell_line_C_treatment_effects-Protein
Caption: Supplementary material

Paper: PMC4909722
